Paper: PMC11711664 (part 3 of 4)
Gene lists read by software from the paper's tables and supplementary files (Rummagene). Names were converted to human gene symbols, whatever the organism studied; row order is not kept.

Column: 41598_2025_85366_MOESM4_ESM.xlsx-Upregulated-Gene_symbol
Genes (1294): A2ML1, AACS, ABCA13, ABCB6, ABCC1, ABCC5, ABTB3, ACAP2, ACP1, ACTL6A, ACVR1C, ADAM12, ADAM23, ADAM28, ADAM9, ADAMDEC1, ADAMTS12, ADAMTS2, ADGRV1, ADH7, ADORA2B, AGMAT, AHCY, AHNAK2, AIFM2, AIM2, AKR1B10, AKR1C1, AKR1C3, ALDH18A1, ALDH1L2, ALDH3A1, ALDH3B2, ALDOA, ALDOC, ALG10, ALG3, ALYREF, AMMECR1, ANKH, ANKRD22, ANLN, ANP32E, ANTXR1, APOBEC3B, APOOL, ARFGEF1, ARG2, ARHGEF19, ARL4C, ARTN, ASCC3, ASF1B, ASNS, ASPHD2, ASPM, ASPN, ATAD2, ATIC, ATL3, ATP10B, ATP11B, ATP13A3, ATP2A2, ATR, AUNIP, AURKA, AURKB, AVL9, AZIN1, B3GALNT2, B3GNT5, B4GALT4, BAIAP2L1, BARD1, BCAT1, BCL11A, BCL11B, BCL2L11, BCL2L12, BDH1, BICD1, BIK, BIRC5, BLM, BMAL2, BMP1, BMP7, BNC1, BNIP3, BORA, BPIFA1, BPNT2, BRCA1, BRCC3, BRI3BP, BRIP1, BUB1, BUB1B, BYSL, BZW2, C12orf56, C12orf75, C16orf95, C1QTNF6, C1S, C2CD4A, C4orf46, C5orf22, C5orf46, CA12, CA9, CABYR, CAD, CALB1, CALML3, CALML5, CALU, CAPNS2, CARM1, CASK, CBLC, CBR1, CBX1, CBX2, CCDC167, CCDC34, CCDC86, CCN4, CCNA2, CCNB1, CCNB2, CCNE1, CCNE2, CCNF, CCNO, CCT2, CCT5, CCT6A, CD109, CD24, CDC20, CDC25A, CDC25C, CDC45, CDC6, CDC7, CDCA2, CDCA3, CDCA4, CDCA5, CDCA7, CDCA8, CDCP1, CDH1, CDH3, CDK1, CDK4, CDK5R1, CDKN2A, CDKN3, CDT1, CEACAM1, CEACAM5, CEACAM7, CEL, CELSR2, CEMIP, CENPE, CENPF, CENPH, CENPI, CENPK, CENPL, CENPM, CENPN, CENPO, CENPU, CENPW, CEP41, CEP43, CEP55, CEP72, CEP76, CEP85, CERCAM, CERS3, CERS6, CFAP251, CFB, CHAC2, CHAF1A, CHEK1, CHEK2, CHST2, CIART, CILP2, CIP2A, CKAP2, CKAP2L, CKAP4, CKAP5, CKS1B, CKS2, CLCA2, CLCA4, CLDN1, CLDN10, CLGN, CLSTN1, CMAS, CMSS1, CNFN, CNTNAP2, COA6, COCH, COL10A1, COL11A1, COL12A1, COL17A1, COL1A1, COL1A2, COL3A1, COL4A6, COL5A1, COL5A2, COL7A1, COMP, COPA, COPB2, COQ3, COQ4, COXFA4L2, COXFA4L3, CP, CPD, CPOX, CPSF6, CPXM1, CRABP2, CRISPLD1, CRYBG2, CSE1L, CSNK2A1, CST1, CSTF2, CTDSPL2, CTHRC1, CTPS1, CTSV, CTTN, CXADR, CXCL13, CXCL14, CXCL6, CYB5R2, CYC1, CYP24A1, CYP26A1, CYP27B1, CYP2C18, CYP2S1, CYP4F11, DAPL1, DARS2, DBF4, DCAF13, DCTN5, DCUN1D1, DCUN1D5, DDIAS, DDIT4, DDX39A, DENND1A, DENR, DEPDC1, DEPDC1B, DEPDC7, DGKA, DHCR7, DHFR, DHRS13, DHRS2, DIO2, DIPK1A, DKK1, DLAT, DLG1, DLG5, DLGAP5, DLX5, DLX6, DMRT2, DMRTA2, DNAH14, DNAJB11, DNAJC10, DNAJC12, DNAJC9, DNM1L, DNMT3A, DNMT3B, DONSON, DPP3, DPY19L1, DPY19L4, DSC2, DSC3, DSCC1, DSG2, DSG3, DSP, DST, DTL, DTYMK, DUS4L, DVL3, DYNC1I1, DYRK2, E2F7, E2F8, ECE2, ECT2, EFCAB11, EFNA4, EFS, EGFR, EGLN1, EGLN3, EHF, EIF3B, EIF4EBP1, EIF4G1, EIF5A2, ELOVL4, ELOVL6, EMC1, ENAH, ENO1, EPB41L4B, EPHB1, EPHB2, EPHB3, EPHX3, EPN3, EPPK1, EPRS1, ERCC6L, ERO1A, ERVMER34-1, ESPL1, ESRP1, ESYT2, ETNK1, ETV4, EXO1, EXOSC3, EXOSC4, EYA2, EZH2, F11R, F12, F2RL1, F2RL2, FAM117B, FAM162A, FAM169A, FAM171B, FAM199X, FAM220A, FANCD2, FANCE, FANCG, FANCI, FAP, FAT1, FAT2, FAXC, FBN2, FBXO11, FBXO22, FBXO32, FBXO45, FBXO5, FEN1, FERMT1, FGD6, FGF11, FGFBP1, FH, FHL2, FHOD3, FIGNL1, FIRRM, FKBP10, FKBP11, FKBP14, FKBP4, FLAD1, FLNB, FMO1, FNDC1, FOXD1, FOXE1, FOXM1, FOXN1, FOXRED2, FRK, FRMD6, FSCN1, FST, FUT2, FUT3, FXR1, FZD10, G2E3, GAL, GALNT14, GALNT2, GALNT3, GALNT7, GAPDH, GART, GBP6, GCAT, GCLC, GCLM, GCNT3, GDA, GEMIN2, GFM1, GFPT1, GGCT, GGCX, GGH, GINS1, GINS2, GINS3, GINS4, GJB2, GJB3, GJB5, GJB6, GLRX3, GMCL1, GMDS, GMNN, GMPS, GNB5, GNG4, GNL3L, GOLM1, GOT1, GPC1, GPD2, GPI, GPR15LG, GPR87, GPSM2, GPT2, GPX2, GPX8, GREM1, GRHL1, GRHL2, GRHL3, GRTP1, GSR, GSTA1, GTF2IRD1, GTSE1, GTSF1, GYS1, H1-0, H1-2, H2AC25, H2AC8, H2AX, H2AZ2, H2BC5, H2BC9, H4C11, HACD3, HAUS6, HDHD5, HEATR1, HELLS, HILPDA, HJURP, HLTF, HMGA1, HMGA2, HMGB3, HMGCS1, HMMR, HOMER3, HOOK1, HORMAD1, HOXA1, HOXA10, HOXB7, HOXC10, HOXC6, HOXD10, HPRT1, HPSE, HS3ST1, HS3ST3A1, HS6ST2, HSD17B1, HSP90AB1, HSPA4, HSPA4L, HSPD1, HYLS1, HYOU1, IDE, IDH2, IGF1R, IGF2BP2, IGF2BP3, IGFBP2, IGFBP3, IGFBP5, IGFL2, IGK, IGSF9, IL17RD, IL1RAP, IL20RB, IL36G, IL4I1, ILF2, IMPACT, INAVA, INTS13, IPO4, IQGAP3, IRF6, IRS4, ITCH, ITGA11, ITGA2, ITGA6, ITGAV, ITGB4, ITGB8, IVL, JAG1, JPT1, JUP, KCNG1, KCNK1, KCTD1, KDELR2, KDELR3, KDM5B, KIAA1217, KICS2, KIF11, KIF14, KIF15, KIF18A, KIF18B, KIF20A, KIF21A, KIF23, KIF26B, KIF2A, KIF2C, KIF3C, KIF4A, KIFC1, KISS1R, KLC3, KLHDC7B, KLHL13, KLHL42, KLHL7, KLK12, KLK13, KLK6, KLK8, KNL1, KNOP1, KNSTRN, KNTC1, KPNA1, KPNA2, KPNA4, KREMEN1, KRT13, KRT14, KRT15, KRT16, KRT19, KRT31, KRT5, KRT6A, KRT6B, KRT80, KRTCAP3, KRTDAP, L2HGDH, LAD1, LAMA1, LAMB3, LAMC1, LAMC2, LAMP5, LAPTM4B, LARGE2, LARP6, LCLAT1, LCN2, LEF1, LEMD1, LGALS8, LGR4, LGSN, LIG3, LMAN1, LMNB1, LMNB2, LNX1, LOX, LOXL1, LOXL2, LPAR3, LPP, LRATD1, LRIG3, LRP12, LRP4, LRP8, LRPPRC, LRRC15, LRRC8E, LSG1, LSR, LTAP1, LTF, LY6D, LY6K, LYPD1, LYPD3, LYPD6B, MAD2L1, MAGEA1, MAGEA11, MAGEA12, MAGEA4, MAGEA6, MAGED1, MAGEF1, MAP1B, MAP3K13, MAP7, MAP7D2, MARCKS, MARCKSL1, MARK1, MARVELD3, MASTL, MCCC2, MCM10, MCM2, MCM3, MCM4, MCM5, MCM6, MCM7, MCM8, MCTS1, MDK, MELK, MELTF, MEST, METAP1, METTL8, MFAP2, MFN1, MGME1, MIB1, MICAL3, MICALL1, MIF, MIMS1, MIS18A, MIX23, MKI67, MLLT11, MMP1, MMP10, MMP11, MMP12, MMP13, MMP14, MMP3, MMP7, MMP9, MN1, MND1, MORC2, MPHOSPH9, MPZL1, MRAP2, MROH1, MRPL12, MRPL13, MRPL15, MRPL19, MRPL3, MRPL30, MRPL36, MRPL42, MRPL47, MRPS12, MRPS17, MRPS30, MRTO4, MSH2, MSH6, MSI2, MTA3, MTCL1, MTFP1, MTFR1, MTFR2, MTHFD2, MTPAP, MTX2, MUC20, MUC4, MXRA5, MYBL2, MYCL, MYO19, NAA50, NADK2, NANOS1, NAV1, NCAPD2, NCAPD3, NCAPG, NCAPG2, NCAPH, NCBP1, NCBP2, NCBP2AS2, NDC1, NDC80, NDE1, NDRG1, NECTIN1, NECTIN4, NEFL, NEK2, NELL2, NEMP1, NET1, NETO2, NFE2L3, NGEF, NHERF1, NHS, NIPSNAP1, NKAIN2, NLN, NMD3, NME1, NMU, NNT, NONO, NOTCH3, NOX4, NPEPPS, NPM1, NPM3, NQO1, NRCAM, NREP, NRIP3, NSD2, NSD3, NSG1, NTAQ1, NTRK2, NTS, NUDT1, NUDT11, NUDT21, NUF2, NUP155, NUP205, NUP37, NUP50, NUP62, NUSAP1, OCIAD2, OIP5, ORC1, ORC5, ORC6, OSMR, OVOL1, P3H1, P3H4, P4HA1, P4HB, PAEP, PAFAH1B3, PAICS, PAIP1, PAK1, PAK2, PAK6, PARD3, PARD6G, PARP1, PARPBP, PAWR, PAX9, PAXIP1, PBK, PC, PCCB, PCDH19, PCDH7, PCLAF, PCNA, PCP4, PDCD2L, PDGFRL, PDIA4, PDIA6, PDK1, PDLIM4, PDLIM5, PERP, PFKP, PFN2, PGBD5, PGF, PGK1, PGM2L1, PGM3, PHF19, PHGDH, PHKA1, PHTF2, PI15, PI3, PIGX, PIMREG, PIR, PITX1, PITX2, PKM, PKMYT1, PKP1, PKP3, PLAAT1, PLAU, PLD1, PLEC, PLEK2, PLEKHG4B, PLK1, PLK4, PLOD1, PLOD2, PLPP2, PLPP4, PLPP5, PMAIP1, PNPT1, PODXL2, POF1B, POLA2, POLE2, POLQ, POLR1B, POLR2D, POLR2H, POP7, POSTN, POU2AF1, PPAT, PPFIA1, PPIF, PPIL1, PPP1R14B, PPP2R2C, PPP2R3A, PPP3CB, PRAME, PRC1, PRIM1, PRKDC, PRMT3, PRMT5, PROM2, PRPS2, PRR11, PRRG4, PRSS2, PRTFDC1, PRXL2A, PSAT1, PSD3, PSMD12, PSMD2, PSME3, PSME4, PSMG3, PSPH, PTBP3, PTGES, PTGFRN, PTGR1, PTHLH, PTK2, PTPRF, PTPRZ1, PTS, PTTG1, PUS7, PXDN, PXYLP1, PYCR1, PYCR3, QSER1, R3HDM1, RAB10, RAB38, RAB6B, RABL3, RACGAP1, RAD51, RAD51AP1, RAD54B, RAD54L, RAE1, RALGPS2, RAN, RANBP1, RANGAP1, RAP2B, RAPGEFL1, RASEF, RASSF6, RASSF9, RCC1, RCC2, RCCD1, RCN3, RECQL4, RFC2, RFC3, RFC4, RFC5, RGMA, RGS17, RGS4, RHBDL2, RHCG, RHNO1, RHOV, RIPK4, RIT1, RMI1, RMI2, RMND5A, RNASEH2A, RNF217, RNF24, RNF43, RNF7, RNFT2, RPAP3, RPL22L1, RPL39L, RPN2, RPP40, RPRD1A, RRM1, RRM2, RSRC1, RTKN, RUNX2, RUVBL1, S100A2, S100A7, S1PR5, SAC3D1, SACK1A, SACK1B, SACK1C, SACK1D, SACK1F, SACK1H, SAPCD2, SBK1, SBSN, SCD, SCG5, SCUBE3, SCYL2, SDC1, SDK1, SEC24A, SEC61A1, SEH1L, SELENOI, SEMA4B, SENP2, SENP5, SERINC2, SERPINB13, SERPINB2, SERPINB3, SERPINB4, SERPINB5, SERPINB7, SERPINE2, SERPINH1, SESN3, SEZ6L2, SFN, SFRP2, SFXN1, SGO2, SGPL1, SGPP2, SHCBP1, SHMT2, SHOX2, SIAH2, SINHCAF, SIX1, SIX2, SIX4, SKA2, SKA3, SKP2, SLC12A8, SLC16A1, SLC16A14, SLC16A9, SLC1A4, SLC25A1, SLC25A10, SLC25A39, SLC27A2, SLC2A1, SLC2A5, SLC33A1, SLC35A2, SLC35G1, SLC38A1, SLC38A10, SLC39A11, SLC39A14, SLC39A4, SLC39A6, SLC44A1, SLC44A5, SLC4A11, SLC52A2, SLC5A3, SLC6A15, SLC6A8, SLC7A1, SLC7A11, SLC7A5, SLCO1B3, SLITRK6, SMC2, SMC3, SMC4, SMC6, SMURF1, SNAI2, SNRPD1, SNX5, SORD, SOST, SOX12, SOX15, SOX2, SOX4, SPAG4, SPAG5, SPAST, SPATS2, SPC25, SPDL1, SPINK1, SPOCK1, SPP1, SPRR1A, SPRR1B, SPRR2B, SPRR3, SPTLC2, SQLE, SRD5A1, SRD5A3, SRPK1, SRPRB, SRPX2, SRXN1, SS18, SSR1, SSX2IP, ST14, STAP2, STAT1, STEAP1, STEAP1B, STIL, STIP1, STK26, STRBP, STT3A, STX6, STYK1, SUGCT, SULF1, SULF2, SUSD4, SUV39H2, SV2A, SYNCRIP, SYNGR3, SYNJ2, SYT1, SYT13, TACC3, TAF1A, TARS1, TBC1D7, TBL1XR1, TCF19, TCF3, TCN1, TDO2, TDP1, TENM2, TENM4, TET3, TFAP2A, TFAP2C, TFB2M, TFDP2, TFRC, TGFA, THBS2, THNSL1, THY1, TIMELESS, TIMM50, TIMM8A, TIMM8B, TIPIN, TK1, TKT, TLCD1, TLCD3A, TLE3, TM9SF4, TMED2, TMEM117, TMEM132A, TMEM14A, TMEM158, TMEM177, TMEM237, TMEM40, TMEM41A, TMEM45A, TMEM54, TMEM79, TMF1, TMPO, TMPRSS11D, TMPRSS11E, TMPRSS4, TMTC3, TNC, TNFRSF18, TNFRSF21, TNFSF4, TNNT1, TNPO1, TNS4, TOMM70, TOP1MT, TOP2A, TOPBP1, TOX3, TP63, TPBG, TPD52, TPD52L1, TPI1, TPRG1, TPX2, TRAP1, TRIB3, TRIM16, TRIM2, TRIM29, TRIM59, TRIP13, TRMT5, TROAP, TSKU, TSPAN5, TSPAN6, TSR1, TTC22, TTC39C, TTK, TTLL12, TTPAL, TUBB, TUBB2B, TUBG1, TUFT1, TWF1, TWIST1, TXNDC17, TYMS, TYSND1, U2SURP, UBA6, UBE2C, UBE2H, UBE2S, UBE2T, UBE4B, UBFD1, UBXN7, UCHL1, UCHL5, UGGT1, UGT1A6, UGT8, UHRF1, ULBP2, UMPS, UNG, UPK1B, UQCC3, UQCC6, USP28, USP46, UTP25, VANGL1, VANGL2, VARS1, VCAN, VSNL1, VTCN1, WASF1, WDHD1, WDR12, WDR5, WDR72, WNT5A, WNT5B, XDH, XPO5, XPOT, XPR1, XXYLT1, YDJC, YKT6, YWHAZ, ZC3H8, ZC3HAV1L, ZIC2, ZNF146, ZNF217, ZNF280B, ZNF322, ZNF367, ZNF639, ZNF711, ZNF750, ZWILCH, ZWINT

Column: 41598_2025_85366_MOESM4_ESM.xlsx-Downregulated-Gene_symbol
Genes (1621): A2M, ABCA3, ABCA6, ABCA8, ABCB1, ABCG1, ABCG2, ABHD5, ABHD6, ABI3BP, ABLIM3, ACAA2, ACACB, ACADL, ACADSB, ACCS, ACE, ACKR1, ACKR4, ACOXL, ACP5, ACSL5, ACSS3, ACTR3, ACVRL1, ADAMTS1, ADAMTS8, ADAMTS9, ADAMTSL3, ADAMTSL4, ADARB1, ADCY4, ADCY7, ADCY9, ADGRD1, ADGRE1, ADGRE5, ADGRF5, ADGRG6, ADGRL2, ADGRL4, ADH1B, ADHFE1, ADIRF, ADPRH, ADRB1, ADRB2, ADTRP, AFAP1L1, AFF3, AFF4, AGER, AGR3, AGTPBP1, AGTR1, AGTR2, AHCYL2, AHI1, AHNAK, AIF1, AIF1L, AK1, AKAP12, AKAP13, AKNA, ALDH2, ALDH3B1, ALKAL2, ALOX15B, ALOX5, ALOX5AP, ALPL, AMT, ANAPC16, ANG, ANGPT1, ANGPTL1, ANK2, ANK3, ANKRD28, ANKRD29, ANKRD44, ANKS1A, ANOS1, ANPEP, ANXA1, ANXA11, ANXA3, ANXA4, AOC3, AOX1, AP1S2, APBB1IP, APH1B, APOC1, APOD, APOH, APOL3, APOLD1, AQP1, AQP4, AQP9, ARAP2, ARAP3, ARC, AREG, ARFGEF3, ARGLU1, ARHGAP18, ARHGAP25, ARHGAP29, ARHGAP30, ARHGAP31, ARHGAP44, ARHGAP5, ARHGAP6, ARHGAP9, ARHGDIB, ARHGEF10, ARHGEF15, ARHGEF26, ARHGEF3, ARHGEF6, ARID4A, ARMCX1, ARRB1, ARRB2, ARRDC4, ART4, ASAH1, ASPA, ASRGL1, ATF3, ATG16L2, ATOH8, ATP10A, ATP11A, ATP13A4, ATP1A2, ATP6V0A2, ATP8A1, ATP8A2, ATXN7, AVPI1, AXL, AZI2, B3GNT7, B4GALT1, BANK1, BCHE, BCL2A1, BCL6B, BCOR, BDH2, BEND7, BEX4, BEX5, BHLHE41, BIN2, BIRC3, BKGD, BMP2, BMP5, BMX, BNIP2, BORCS7, BST1, BTG2, BTK, BTN3A3, BTNL9, C10orf143, C11orf21, C11orf96, C14orf132, C16orf54, C16orf89, C19orf33, C1QA, C1QB, C1QC, C1QTNF2, C1QTNF7, C1orf115, C1orf116, C1orf162, C1orf198, C1orf21, C2, C3, C3AR1, C4BPA, C5, C5AR1, C7, C8B, C9orf152, CA2, CA3, CA4, CAB39L, CABLES1, CACNA1D, CACNA2D2, CADM1, CADPS2, CALCOCO1, CALCRL, CALHM2, CAMK2N1, CAMTA1, CAPN3, CAPN8, CARD16, CARD6, CARD8, CASKIN2, CASP1, CASP4, CASQ2, CAST, CAT, CAV1, CAV2, CAVIN1, CAVIN2, CBFA2T3, CBX7, CCBE1, CCDC102B, CCDC50, CCDC68, CCDC69, CCDC85A, CCDC9B, CCL2, CCL23, CCL4, CCL5, CCM2L, CCN1, CCN5, CCND3, CCNL1, CCR1, CCRL2, CD1C, CD274, CD300LF, CD300LG, CD33, CD34, CD36, CD37, CD47, CD48, CD52, CD53, CD55, CD59, CD69, CD74, CD83, CD86, CD93, CDH19, CDH5, CDKL2, CDKN1C, CDKN2B, CDO1, CEACAM6, CEBPD, CELF2, CEP126, CFAP221, CFD, CFH, CFI, CFL2, CFLAR, CFP, CFTR, CGN, CH25H, CHI3L2, CHIA, CHN2, CHPT1, CHRDL1, CIMAP1B, CIMAP3, CIMIP1, CIRBP, CISH, CITED2, CLC, CLDN11, CLDN18, CLDN23, CLDN5, CLDND1, CLEC10A, CLEC12A, CLEC14A, CLEC1A, CLEC2B, CLEC4A, CLEC4E, CLEC7A, CLIC2, CLIC3, CLIC5, CLIP4, CLK1, CLK4, CLU, CMTM2, CNN1, CNR1, CNRIP1, CNTN6, COBL, COL13A1, COL14A1, COL4A3, COL4A4, COL6A6, COLEC12, CORO2B, COTL1, COX4I2, COX7A1, CPA3, CPAMD8, CPB2, CPEB2, CPED1, CPM, CPPED1, CPQ, CRACDL, CRBN, CREBL2, CREBRF, CREM, CRIP1, CRIP2, CRLS1, CRTAC1, CRTAM, CRY2, CSF2RB, CSF3, CSF3R, CSGALNACT1, CSNK1A1, CSRNP1, CSRP1, CST3, CST6, CST7, CTDSPL, CTNNAL1, CTNNB1, CTSE, CTSH, CTSO, CTSS, CTSW, CX3CR1, CXCL12, CXCL16, CXCL17, CXCL2, CXCL3, CXCL5, CXCR2, CYB5A, CYBB, CYBRD1, CYFIP2, CYLD, CYP27A1, CYP2B6, CYP2U1, CYP3A5, CYP4B1, CYP4V2, CYRIA, CYS1, CYSLTR1, CYSTM1, CYTIP, CYYR1, DAAM2, DACH1, DAPK1, DAPK2, DCDC2, DCN, DCSTAMP, DDAH1, DDX3Y, DDX5, DENND2A, DENND3, DEPP1, DES, DIAPH2, DIPK2B, DISP1, DIXDC1, DKK2, DLC1, DMAC2L, DMBT1, DMD, DNAAF9, DNAJA1, DNAJB4, DNAJC15, DNALI1, DNASE1L3, DNASE2B, DOCK11, DOCK2, DOCK4, DOCK5, DOCK8, DOCK9, DOK2, DOK3, DPEP2, DPH3, DPT, DPYD, DPYSL2, DRAM1, DST, DUOX1, DUOXA1, DUSP1, DUSP6, DYNC1I2, DYNLRB2, EBF1, ECM2, ECRG4, ECSCR, EDN1, EDNRA, EDNRB, EEF1A1, EFCC1, EFEMP1, EFHC1, EFR3B, EGFL7, EGR1, EGR2, EGR3, EIF1, EIF4E3, EIF5, ELAPOR2, ELL2, ELMO1, EMCN, EML1, EMP1, EMP2, EMP3, ENG, ENOSF1, ENPP4, ENTREP1, EPAS1, EPB41L3, EPB41L4A, EPB41L5, EPDR1, EPS15, ERBB4, ERG, ERP27, ESAM, ESYT3, ETFRF1, ETS1, ETS2, ETV1, EVA1A, EVA1C, EVI2A, EVI2B, EVL, EYA4, EZH1, F8, FABP4, FADS3, FAM107A, FAM107B, FAM13B, FAM13C, FAM149A, FAM162B, FAM167A, FAM184A, FAM20A, FAM228B, FAM241A, FAM81B, FAR2, FAS, FAT3, FAT4, FAXDC2, FBLN1, FBLN5, FBP1, FBXO9, FCER1A, FCER1G, FCGR3B, FCGRT, FCHO2, FCN1, FCN3, FERMT2, FERMT3, FEZ1, FGD2, FGD3, FGD4, FGD5, FGF18, FGF2, FGF7, FGFR4, FGG, FGL2, FGR, FHL1, FHL5, FHOD1, FIBIN, FIG4, FILIP1, FILIP1L, FKBP1B, FLI1, FLRT3, FLVCR2, FMO2, FMO3, FMO5, FNIP2, FOLR1, FOLR3, FOS, FOSB, FOXA2, FOXF1, FOXF2, FOXP1, FPR1, FPR2, FRAS1, FRMD3, FRMD4A, FRMD4B, FRY, FRZB, FSTL3, FTH1, FXYD1, FXYD6, FYN, FYRD1, FZD4, FZD5, G0S2, GAB1, GAB2, GAB3, GADD45B, GALNT18, GANC, GAS6, GAS7, GATA2, GATA6, GBP3, GCA, GCHFR, GDF10, GGA2, GGTA1, GGTLC1, GIMAP1, GIMAP2, GIMAP4, GIMAP6, GIMAP7, GIMAP8, GIPC2, GJA4, GJA5, GKAP1, GKN2, GLCCI1, GLDN, GLIPR2, GLRX, GLS, GMFG, GNA14, GNAQ, GNAS, GNG11, GNG2, GNG7, GNLY, GOLGA8N, GPA33, GPAT3, GPC3, GPCPD1, GPD1, GPD1L, GPER1, GPIHBP1, GPM6A, GPM6B, GPR146, GPR171, GPR34, GPR65, GPRASP1, GPRC5A, GPSM3, GPX3, GRAMD2A, GRIA1, GRK5, GSAP, GSPT1, GSTM5, GUCY1A1, GUCY1A2, GYPC, GZMH, H2AJ, HACD1, HACD4, HAS2, HAVCR2, HBB, HBD, HBEGF, HCK, HCST, HDC, HECW2, HEG1, HEYL, HGF, HHEX, HHIP, HIF3A, HIGD1B, HINT3, HK3, HLA-DMA, HLA-DMB, HLA-DOA, HLA-DPA1, HLA-DPB1, HLA-DQB1, HLA-DRA, HLA-DRB1, HLA-E, HLF, HMOX1, HNMT, HNRNPDL, HOPX, HOXA5, HP, HPCAL1, HPGD, HPGDS, HS3ST2, HSD11B1, HSD17B11, HSD17B6, HSDL2, HSPA12B, HSPA6, HSPB2, HSPB6, HSPB8, HSPH1, HYAL1, HYAL2, ICAM1, ICAM2, ICAM4, ID1, ID2, ID3, ID4, IDNK, IER2, IFFO1, IFNGR1, IFT57, IGFBP6, IGIP, IGSF10, IGSF6, IKZF1, IL10RA, IL11RA, IL12RB1, IL15, IL16, IL18R1, IL18RAP, IL1B, IL20RA, IL33, IL33R, IL3RA, IL6, IL6R, IL6ST, IL7R, ING3, INMT, IQCN, IQGAP2, IQSEC1, IRAK3, IRF1, IRF8, IRX2, ITGA1, ITGA8, ITGA9, ITGAL, ITGAM, ITGAX, ITGBL1, ITIH3, ITIH5, ITM2A, JADE1, JAM2, JAM3, JAML, JAZF1, JCAD, JDP2, JHY, JMJD1C, JUN, JUNB, JUND, KANK2, KANK3, KANK4, KANSL1L, KAT2B, KCNAB1, KCNAB2, KCNJ15, KCNJ5, KCNJ8, KCNK3, KCNN3, KCNT2, KCTD12, KDM5D, KDM6B, KDR, KIAA0040, KIT, KL, KLB, KLF10, KLF15, KLF2, KLF4, KLF6, KLF9, KLHL6, KLRB1, KLRD1, KLRF1, KMO, KRT4, KRT7, LAIR1, LAMP3, LAT2, LATS2, LCAT, LCP1, LCP2, LDB2, LDLR, LEPROT, LGALSL, LGI3, LHFPL6, LIFR, LILRA2, LILRB2, LIMCH1, LIMD1, LIMS2, LIN7A, LMCD1, LMO2, LMO3, LMO7, LMOD1, LOC728392, LONRF1, LPCAT1, LPL, LPXN, LRCH1, LRCH2, LRMDA, LRP2, LRRC32, LRRC36, LRRFIP1, LRRK2, LRRN3, LRRN4, LSAMP, LST1, LTBP2, LTBP4, LTC4S, LY86, LYPLAL1, LYVE1, LYZ, LZTFL1, MACF1, MACROD2, MAFF, MAGI1, MAGI3, MAL, MAMDC2, MAN1A1, MAN1C1, MAN2A2, MAOA, MAOB, MAP2, MAP3K14, MAP3K3, MAP3K8, MARCO, MAT2A, MBIP, MBNL2, MCEMP1, MCL1, MCOLN3, MCTP1, ME3, MEF2C, MEOX2, MFAP3L, MFAP4, MFNG, MFSD2A, MGAM, MGAT4A, MGLL, MGP, MICAL1, MIDN, MITF, MKNK1, MLKL, MLPH, MME, MMP19, MMP28, MMRN1, MMRN2, MNDA, MOB3B, MOCS1, MPEG1, MPP1, MRC1, MRPS14, MS4A14, MS4A15, MS4A2, MS4A4A, MS4A6A, MS4A7, MSLN, MSR1, MSRA, MSRB3, MT1E, MT1F, MT1G, MT1H, MT1HL1, MT1M, MT1X, MT2A, MTHFR, MTURN, MUC1, MUC15, MVB12B, MYADM, MYCT1, MYH10, MYH11, MYL9, MYLIP, MYO15B, MYO1B, MYO1C, MYO1F, MYO1G, MYO5B, MYO5C, MYO9A, MYOCD, MYRF, MYRIP, MYZAP, N4BP2L1, N4BP2L2, NACC2, NAMPT, NAP1L5, NAPSA, NATD1, NCALD, NCF1, NCF2, NCF4, NCKAP1L, NCKAP5, NDFIP1, NDNF, NDRG2, NEBL, NEDD4L, NEDD9, NEGR1, NEK3, NES, NEXN, NFASC, NFATC2, NFE2, NFIA, NFKBIA, NFKBID, NFKBIZ, NHSL1, NHSL2, NINJ2, NIPSNAP3A, NKG7, NKX2-1, NLRC4, NLRP3, NME5, NOSTRIN, NOTCH4, NPDC1, NPNT, NPR1, NR2F1, NR3C1, NR3C2, NR4A1, NR4A2, NR4A3, NR5A2, NRGN, NRROS, NSUN6, NTN4, NTNG1, NUP58, OASL, OCLN, ODAM, OGN, OLFML1, OLR1, OPTN, OSCAR, OSM, OSR1, OTUD1, OTULINL, P2RX1, P2RX7, P2RY12, P2RY13, P2RY14, P3H2, PAG1, PALD1, PALMD, PAPOLA, PAPSS2, PAQR5, PARD3B, PARD6B, PARM1, PARP8, PARVA, PARVG, PBX1, PCDH12, PCDH17, PCDH9, PCF11, PCGF5, PCOLCE2, PDCD6IP, PDE2A, PDE3B, PDE4D, PDE4DIP, PDE5A, PDE8B, PDK4, PDLIM2, PDLIM3, PDXK, PDZD2, PEAK1, PEAR1, PEBP4, PECAM1, PEG3, PER3, PF4, PFKFB2, PGC, PGM5, PHACTR1, PHACTR2, PHF11, PHYHD1, PHYKPL, PIAS1, PID1, PIEZO2, PIGR, PIK3C2A, PIK3CG, PIK3R1, PIK3R5, PILRA, PIP5K1B, PKDCC, PKIG, PKNOX2, PLA1A, PLA2G1B, PLA2G2A, PLA2G4C, PLAAT3, PLAC8, PLAC9, PLAGL1, PLBD1, PLCB4, PLCE1, PLCL2, PLEK, PLEKHB1, PLEKHH2, PLEKHO2, PLIN2, PLK3, PLLP, PLN, PLPP3, PLSCR4, PLXNA2, PMP22, PNISR, PNMA2, PNPLA6, PNRC2, PODXL, PON3, PPARG, PPARGC1A, PPBP, PPID, PPM1M, PPP1R14A, PPP1R15A, PPP1R16B, PPP1R9A, PRAM1, PRDM16, PRELP, PREX1, PREX2, PRF1, PRICKLE2, PRKAR2B, PRKCB, PRKCE, PRKCQ, PRKCZ, PRKD1, PRKG1, PRMT2, PROK2, PROS1, PRPF38A, PRPF38B, PRR15L, PRTG, PRX, PSMA5, PTEN, PTGDS, PTGER4, PTGIS, PTGS2, PTPN21, PTPN6, PTPRB, PTPRC, PTPRE, PTPRG, PTPRM, PTPRN2, PTPRO, PTX3, PXDC1, PXMP4, QKI, RAB11A, RAB11FIP1, RAB11FIP2, RAB17, RAB20, RAB23, RAB27A, RAB8B, RAI2, RALGAPA2, RAMP2, RAMP3, RAP1A, RAPGEF2, RAPGEF3, RAPGEF4, RAPGEF5, RARRES2, RASAL2, RASEF, RASGRF1, RASGRP2, RASIP1, RASL12, RASSF2, RASSF3, RASSF8, RBM17, RBMS2, RBMS3, RBP4, RBP7, RBPMS, RCAN1, RCAN2, RCSD1, RECK, REEP1, REEP5, REPS2, RERG, RETN, RETREG1, REV3L, RFLNB, RFTN1, RFX2, RGCC, RGL1, RGN, RGS13, RGS16, RGS18, RGS2, RGS5, RHOB, RHOBTB2, RHOJ, RHOU, RILPL2, RIN3, RIPOR1, RIPOR2, RMDN2, RNASE1, RNASE4, RND1, RNF125, RNF128, RNF144B, RNF182, RNPC3, ROBO2, ROBO4, ROR1, RORA, RORC, ROS1, RPGR, RPH3AL, RPS4Y1, RPS6KA2, RRAD, RRAS, RSPH1, RSPO3, RSRP1, RTKN2, RTN1, RUBCNL, RUFY2, RUFY3, RUNDC3B, RUNX1T1, RXFP1, S100A10, S100A12, S100A3, S100A4, S100A8, S1PR1, SAMD4A, SAMD9L, SAMHD1, SAMSN1, SAP18, SAP30L, SASH1, SASH3, SBSPON, SCAI, SCARA5, SCEL, SCGB1A1, SCGB3A1, SCGB3A2, SCN1A, SCN4B, SCN7A, SCNN1B, SCNN1G, SCTR, SDC4, SDR16C5, SEC14L4, SEC22C, SEC63, SECISBP2L, SELE, SELENBP1, SELENOP, SELL, SELP, SELPLG, SEMA3G, SEMA5A, SEMA6A, SERPINA1, SERPINB1, SERPINB6, SERPINB9, SERPINE1, SERPING1, SERTAD1, SERTM1, SESN1, SESTD1, SF1, SFPQ, SFTA2, SFTPB, SFTPC, SFTPD, SGCA, SGCE, SGCG, SGMS2, SH2B3, SH2D3C, SH3BGRL, SH3BGRL2, SH3BP5, SH3D19, SH3GL3, SH3KBP1, SHANK2, SHANK3, SHC3, SHE, SHROOM3, SHROOM4, SIDT2, SIGLEC1, SIK1, SIRPA, SIRPB1, SLA, SLAIN1, SLC11A1, SLC14A1, SLC15A2, SLC15A3, SLC16A4, SLC16A5, SLC16A6, SLC18A2, SLC19A2, SLC19A3, SLC1A1, SLC20A1, SLC22A3, SLC25A25, SLC25A37, SLC26A9, SLC27A3, SLC2A3, SLC31A2, SLC34A2, SLC35A1, SLC39A8, SLC40A1, SLC44A1, SLC44A2, SLC46A2, SLC46A3, SLC47A1, SLC4A4, SLC5A9, SLC60A1, SLC6A14, SLC6A4, SLC7A7, SLC8A1, SLCO2A1, SLCO2B1, SLCO4A1, SLCO4C1, SLFN11, SLIT2, SLIT3, SLK, SLPI, SMAD6, SMAD9, SMIM14, SMN1, SMURF2, SNRK, SNTB1, SNTN, SNX1, SNX10, SNX25, SNX30, SOBP, SOCS2, SOCS3, SOD3, SORBS1, SORBS2, SORT1, SOSTDC1, SOX17, SOX18, SOX6, SOX7, SP100, SPARCL1, SPART, SPATA13, SPATA18, SPI1, SPIDR, SPMIP6, SPNS2, SPOCK2, SPRING1, SPRY4, SPRYD7, SPTBN1, SQSTM1, SREK1IP1, SRGN, SRI, SRPX, SRSF11, SRSF3, SRSF4, SRSF5, SRSF7, SSTR1, ST3GAL5, ST3GAL6, ST6GALNAC3, ST6GALNAC5, ST6GALNAC6, STAC, STAM2, STARD13, STARD8, STEAP4, STING1, STK10, STOM, STX11, STX12, STX7, STXBP1, STXBP6, SUGT1, SULT1A1, SULT1A2, SUSD2, SVEP1, SYBU, SYNC, SYNE1, SYNM, SYNPO, SYNPO2, SYT15, TACC1, TACC2, TAGAP, TAL1, TAPT1, TBC1D1, TBC1D10C, TBX2, TBX5, TBXAS1, TCEAL1, TCEAL2, TCEAL7, TCF21, TCIM, TEK, TENT5B, TEX14, TFEC, TFPI, TGFBR2, TGFBR3, TGM2, THBD, THEMIS2, THSD7A, TIE1, TIMP3, TIPARP, TJP2, TLE2, TLNRD1, TLR3, TLR4, TLR7, TLR8, TM4SF18, TM6SF1, TM9SF3, TMC5, TMED5, TMEM100, TMEM108, TMEM125, TMEM139, TMEM140, TMEM163, TMEM170B, TMEM178A, TMEM204, TMEM243, TMEM245, TMEM255A, TMEM273, TMEM43, TMEM47, TMEM50B, TMEM71, TMEM74B, TMEM88, TMOD1, TMPRSS2, TMT1A, TMX4, TNFAIP3, TNFRSF10C, TNFRSF10D, TNFSF13, TNFSF13B, TNFSF14, TNIK, TNNC1, TNS1, TNS2, TNS3, TOX2, TPK1, TPPP, TPPP3, TPSAB1, TPSB2, TRA2A, TREM1, TRHDE, TRIB1, TRIM22, TRIM52, TRPC6, TRPV2, TSC22D3, TSPAN12, TSPAN13, TSPAN2, TSPAN4, TSPAN7, TSPAN8, TSPYL2, TTN, TUBB1, TXNIP, TXNL1, TYROBP, TYRP1, UBASH3B, UBE2D3, UBE2I, UBL3, UFM1, UNC13B, UPK3B, USP25, USP53, UTRN, VAMP5, VAPA, VEPH1, VGLL3, VIM, VIPR1, VMO1, VNN2, VPS13C, VPS36, VSIG2, VSIG4, VSIR, VWA5A, VWF, WASF3, WFDC1, WFS1, WIF1, WSB1, XAF1, YME1L1, ZBED2, ZBTB16, ZBTB20, ZBTB21, ZBTB4, ZC3H12C, ZDHHC2, ZEB1, ZEB2, ZFP36, ZFPM2, ZMAT1, ZNF106, ZNF331, ZNF366, ZNF385B, ZNF608, ZNF677, ZNF704, ZNF83, ZNF91, ZSCAN18

Column: 41598_2025_85366_MOESM5_ESM.xlsx-Common_DEG-540_common_elements_in_GSE42568_GSE21510_and_GSE18842
Genes (504): ABCA8, ABHD6, ABI3BP, ACAA2, ACACB, ACKR1, ADAMTS2, ADGRF5, ADGRL4, ADH1B, AGR3, AGTPBP1, AHCY, AHNAK, AIFM2, AKR1C1, AMMECR1, ANGPTL1, ANK2, ANK3, ANKRD29, ANLN, ARFGEF3, ARG2, ARGLU1, ARRB1, ASNS, ASPA, ASPM, ATAD2, AURKA, AVPI1, AZI2, BAIAP2L1, BARD1, BCAT1, BCHE, BCOR, BHLHE41, BICD1, BLM, BMP2, BNIP2, BNIP3, BRIP1, BUB1B, C1orf115, C7, CA12, CA4, CACNA1D, CAMK2N1, CAPN8, CASQ2, CAVIN1, CBX2, CCDC167, CCDC50, CCDC9B, CCN4, CCNA2, CCNB1, CCNB2, CCNE2, CD47, CDC7, CDCA7, CDH3, CDK1, CDKN2B, CDKN3, CEACAM1, CELF2, CENPF, CENPK, CENPU, CENPW, CEP41, CEP55, CFD, CFLAR, CGN, CHEK1, CHRDL1, CIRBP, CITED2, CKAP2, CKS2, CLDN11, CLDN5, CLIC5, CLK4, CLSTN1, CLU, CNTNAP2, COL10A1, COL11A1, COL12A1, COL14A1, COL1A1, COL1A2, COL5A2, COXFA4L3, CPA3, CPM, CPSF6, CRIP2, CRLS1, CST3, CTHRC1, CTPS1, CTTN, CXCL12, CXCL14, CXCL2, CYBRD1, CYSTM1, DACH1, DBF4, DCAF13, DENND2A, DENR, DEPDC1, DHFR, DLGAP5, DMAC2L, DNAJC15, DNAJC9, DNMT3B, DOCK11, DOCK5, DPT, DSC2, DSG2, DTL, DUSP1, DYRK2, E2F7, E2F8, ECRG4, ECT2, EDNRB, EFHC1, EGFR, EGLN3, EIF4E3, EMP1, EMP3, ENAH, EPAS1, EPB41L3, EPN3, EZH2, F11R, F2RL1, F2RL2, FABP4, FAM107A, FAM107B, FANCI, FAT4, FBLN1, FBN2, FBXO32, FBXO45, FHL1, FIGNL1, FLNB, FOS, FOSB, FRMD3, FXYD1, FZD5, GART, GCLM, GGCT, GIMAP1, GIMAP8, GINS1, GINS2, GKAP1, GLDN, GNAS, GOLM1, GPAT3, GPER1, GPR34, GPRC5A, GPSM2, GPX3, GRHL1, GSPT1, HACD3, HAS2, HBB, HELLS, HGF, HILPDA, HINT3, HJURP, HMMR, HNMT, HOOK1, HPGD, ICAM2, ID1, IGFBP6, IGIP, IGSF9, IL33, IQGAP3, IRF6, ITGA1, ITGA2, ITGB4, ITGB8, JADE1, JAM2, JPT1, JUP, KANSL1L, KCNK1, KIF11, KIF15, KIF20A, KIF23, KIF2C, KIF4A, KLB, KLF2, KLF4, KLF6, KLF9, KNL1, KNOP1, KNTC1, KPNA2, KRT19, KRT6B, LAD1, LAMC1, LAMP3, LAPTM4B, LARP6, LEF1, LIFR, LIN7A, LMNB1, LMO3, LMOD1, LPL, LRATD1, LRP8, LRPPRC, LRRC15, LRRFIP1, LSG1, LSR, LTBP4, LYVE1, MACROD2, MAD2L1, MAGI1, MAMDC2, MAOA, MAOB, MAP3K13, MAP3K8, MARVELD3, MBNL2, MCM4, MELK, MGAT4A, MGLL, MICALL1, MKI67, MLPH, MME, MMP1, MMP28, MMP3, MOCS1, MPZL1, MRPL19, MS4A6A, MS4A7, MSI2, MSRA, MT1HL1, MT1M, MT1X, MTFR2, MTHFD2, MUC1, MUC20, MXRA5, MYL9, MYO1C, MYRIP, MYZAP, N4BP2L2, NAMPT, NCAPG, NDC1, NDC80, NDRG2, NEBL, NEK2, NEMP1, NHERF1, NME1, NPDC1, NPM1, NR3C1, NR3C2, NR4A1, NSD2, NTRK2, NUF2, NUP62, NUSAP1, OGN, ORC6, PAICS, PAIP1, PAPSS2, PARM1, PBK, PC, PCLAF, PCNA, PCOLCE2, PDK4, PDLIM5, PDXK, PDZD2, PFKP, PGM5, PHF19, PHYKPL, PKM, PLA2G2A, PLAAT3, PLAU, PLCB4, PLCL2, PLPP3, PMAIP1, PNISR, POLR1B, POSTN, PPAT, PPID, PPP1R15A, PPP2R2C, PRC1, PRELP, PRKCZ, PROM2, PRPF38B, PRRG4, PTBP3, PTGDS, PTGER4, PTGIS, PTGS2, PTK2, PTPRF, PTPRG, PTTG1, PUS7, QKI, RAB11FIP1, RAB11FIP2, RAB23, RACGAP1, RAD51AP1, RAE1, RASAL2, REPS2, RFC3, RFC4, RGCC, RHOJ, RHOU, RNASE1, RNF125, RNF43, RPH3AL, RRAS, RRM2, RUFY3, RUNDC3B, RUNX2, RUVBL1, SACK1D, SCARA5, SCD, SDC1, SEC63, SEMA4B, SERINC2, SESN3, SESTD1, SFN, SFPQ, SGO2, SH3KBP1, SHANK2, SHE, SHROOM3, SINHCAF, SIX4, SLC16A6, SLC19A3, SLC1A4, SLC22A3, SLC39A6, SLC44A2, SLC4A4, SLC5A3, SLC7A11, SLIT2, SMC4, SMIM14, SNRK, SNX1, SNX10, SNX5, SORBS2, SORD, SOX4, SOX6, SPATA13, SPTBN1, SQLE, SRD5A1, SREK1IP1, SRPK1, SRPX, SRPX2, SRSF7, SSX2IP, ST14, ST6GALNAC6, STAP2, STAT1, STIL, STK26, STRBP, STXBP6, STYK1, SULF1, SYNC, SYNPO, SYNPO2, TDO2, TENM4, TFPI, TGFBR3, THBS2, TIMP3, TLE3, TLR3, TMEM100, TMEM140, TMEM170B, TMEM243, TMF1, TMOD1, TMPO, TMPRSS2, TMT1A, TNFRSF21, TNNT1, TOP2A, TPPP3, TPX2, TRIB3, TRIM59, TRIP13, TSPAN5, TSPAN7, TTC22, TTK, TXNIP, U2SURP, UBE2C, UBE2T, UHRF1, USP25, VCAN, WSB1, XPOT, YME1L1, ZBTB16, ZC3H12C, ZFP36, ZNF367, ZNF711, ZNF83, ZNF91, ZWILCH, ZWINT
